Gene lists read by software from the paper's tables and supplementary files (Rummagene). Names were converted to human gene symbols, whatever the organism studied; row order is not kept.

Genes (17): NCAM1, CD7, CD69, CD19, CD34, ITGA1, IL3RA, KLRK1, KIT, KLRD1, IL7R, PTGDR2, CD14, ITGAE, CD4, NCR3, PTPRC
Column: fimmu-10-01233.nxml--Marker
Caption: there are two main subsets of NK cells: CD3−CD56brightCD16− and CD3−CD56dim CD16+ cells (4–6) (**Table 2**)  Phenotype of human ILCsCD1aCD3CD4CD7CD11cCD14CD16CD19CD25CD34CD45CD49aCD56CD69CD94CD103CD117CD123CD127CD294TCRαβTCRγδNKp46NKp44NKp30NK1.1NKG2D

Paper: PMC6563595
